Paper: PMC9890888
Gene lists read by software from the paper's tables and supplementary files (Rummagene). Names were converted to human gene symbols, whatever the organism studied; row order is not kept.

Column: 13018_2022_Article_3467.nxml--Target_gene
Caption: miR-**1**  miR-146a-5p potential target genesTRAF6IRAK1KLF7DLGAP1ELF2NOVA1PSMD3RUNX1T1
Genes (8): DLGAP1, ELF2, IRAK1, KLF7, NOVA1, PSMD3, RUNX1T1, TRAF6
